Paper: PMC10844690 (part 2 of 2)
Gene lists read by software from the paper's tables and supplementary files (Rummagene). Names were converted to human gene symbols, whatever the organism studied; row order is not kept.

Column: JCMM-28-e18084-s006.xlsx-IRF_score-Unnamed_64
Genes (18): ANAPC2, ATP6V0D1, BCL10, CCR4, CD22, DYNC2H1, FCER2, HLA-DPA1, HLA-DRB3, HSPA1L, ICAM1, IFNA10, IFNA14, MAF, MAPK1, OAS3, P2RX5, PPP3CC

Column: JCMM-28-e18084-s006.xlsx-IRF_score-Unnamed_65
Genes (17): ATP6V0D2, CCR5, CD226, CDC27, CR1, CXCL10, DYNC1I1, HLA-DPB1, HLA-DRB4, HSPA1B, IFNA13, IFNA16, ITGAL, MAPK3, NFATC1, NOD2, PPP3R1

Column: JCMM-28-e18084-s006.xlsx-IRF_score-Unnamed_66
Genes (17): ANAPC4, ATP6V1H, CCR6, CD274, CR1L, DYNC1I2, FOS, HLA-DQA1, HLA-DRB5, HSPA6, IFNA14, IFNA17, ISG15, ITGAM, ITGB4, PPP3R2, RIPK2

Column: JCMM-28-e18084-s006.xlsx-IRF_score-Unnamed_67
Genes (17): ANAPC5, ATP6AP1, CCR8, CD276, CD74, CSF2RA, DYNC1LI2, FAS, HLA-DQA2, HSPA9, ICAM3, IFNA16, IFNA21, ITGB2, MAPK11, NFATC1, TLR2

Column: JCMM-28-e18084-s006.xlsx-IRF_score-Unnamed_68
Genes (17): ATP6V0C, CCR9, CD28, CDC16, CGAS, CTSL, DEFB1, DYNC1LI1, FADD, HLA-DQB1, HSPD1, IFNA17, IL3RA, LAMA1, MAPK12, METRNL, NFATC2

Column: JCMM-28-e18084-s006.xlsx-IRF_score-Unnamed_69
Genes (17): ACKR4, ANAPC7, ATP6V0B, CASP8, CD33, CD4, CTSS, DEFB4A, HLA-DRA, IFNA21, LAMA2, LBP, MAPK13, NFATC3, STING1, TNFRSF1A, TUBA1B

Column: JCMM-28-e18084-s006.xlsx-IRF_score-Unnamed_70
Genes (17): BID, CCR10, CD4, CD40, CDC23, CTSK, DEFB4B, HLA-DRB1, IFNB1, IL4R, IRF1, LAMA3, MAPK14, PPP1CA, PRKCQ, TLR2, TUBA4A

Column: JCMM-28-e18084-s006.xlsx-IRF_score-Unnamed_71
Genes (17): ACP5, ANAPC10, BCL2L11, CCR7, CD40LG, CHUK, CIITA, DEFB103A, HLA-DRB3, HTR2B, IFNAR1, IL6R, LAMA5, MAPK8, PPP1CB, TLR1, TUBA3C

Column: JCMM-28-e18084-s006.xlsx-IRF_score-Unnamed_72
Genes (17): ANAPC11, BCL2, CALD1, CD58, CXCR1, DEFB103B, FCGR1A, HLA-DRB4, IFNAR2, IKBKB, LAMA4, MAPK10, MMP1, PPP1CC, RFX5, TLR6, TUBA1A

Column: JCMM-28-e18084-s006.xlsx-IRF_score-Unnamed_73
Genes (17): BAX, CD6, CDC26, CSF1R, CXCR2, DEFA1, EIF2AK1, HLA-DRB5, IKBKG, JAK1, LAMB1, MAPK9, MMP3, MOCOS, RFXANK, TLR4, TUBA1C

Column: JCMM-28-e18084-s006.xlsx-IRF_score-Unnamed_74
Genes (17): ANAPC13, ANPEP, BAK1, CD14, CD80, CTSL, CXCR3, DEFA3, EIF2AK2, JUN, LAMB2, MARCKSL1, NFKBIA, RFXAP, TRAF3IP2, TUBA8, TYK2

Column: JCMM-28-e18084-s006.xlsx-IRF_score-Unnamed_75
Genes (17): ANAPC15, CD86, CREB1, CSF2, CXCR5, CYCS, DEFA4, EEF1A1, EIF2AK3, IL2, ITGAM, LAMB3, NFKBIB, SOCS3, TIRAP, TLR8, TUBA3E

Column: JCMM-28-e18084-s006.xlsx-IRF_score-Unnamed_76
Genes (17): ANAPC16, APAF1, CCL5, CD14, CD8A, CXCR4, DEFA5, EEF1A2, EIF2AK4, IL2RA, LAMB4, MYD88, NFKBIE, NFYA, STAT1, TRAF1, TUBA3D

Column: JCMM-28-e18084-s006.xlsx-IRF_score-Unnamed_77
Genes (17): ACKR3, CASP9, CCL2, CD8B, CDC20, DEFA6, DUSP14, EIF2S1, IL2RB, IL9R, IRAK4, LAMC1, NFKB1, NFYB, PTPN6, STAT2, TUBAL3

Column: JCMM-28-e18084-s006.xlsx-IRF_score-Unnamed_78
Genes (15): CASP3, CCL3, CD8B2, DEFA1B, EIF2B1, IL1R1, IL2RG, IRAK1, IRF9, LAMC2, NFYC, PTTG1, RELA, TUBB6, XCR1

Column: JCMM-28-e18084-s006.xlsx-IRF_score-Unnamed_79
Genes (14): CAMP, CCL3L1, CD3E, CLDN1, CX3CR1, EIF2B2, IL1R2, IRAK2, JAK3, LAMC3, MAPK1, MX1, PTTG2, TUBB

Column: JCMM-28-e18084-s006.xlsx-IRF_score-Unnamed_80
Genes (14): CCL3L3, CD3G, CLDN10, CSF3R, DSG1, EIF2B3, ESPL1, IL10RA, ITGA6, MAPK3, MX2, STAT5A, TRAF6, TUBB1

Column: JCMM-28-e18084-s006.xlsx-IRF_score-Unnamed_81
Genes (14): ADAR, CCL20, CCNB2, CD3D, CLDN11, EIF2B4, FOS, IL10RB, IL5RA, ITGB1, NFKB1, PTAFR, STAT5B, TUBB2A

Column: JCMM-28-e18084-s006.xlsx-IRF_score-Unnamed_82
Genes (14): CD247, CDKN2B, CLDN14, CXCL1, EIF2B5, EPOR, IL10, IL4, IL6R, LDLR, MAPK8, PML, RELA, TUBB3

Column: JCMM-28-e18084-s006.xlsx-IRF_score-Unnamed_83
Genes (13): CD36, CDKN2A, CLDN15, CXCL2, IFNG, IL4R, IL6ST, MAPK10, MAPK11, OAS1, PSMC2, TNFRSF1A, TUBB4A

Column: JCMM-28-e18084-s006.xlsx-IRF_score-Unnamed_84
Genes (13): CASP8, CDK4, CLDN16, CXCL3, GYPA, IFNGR1, IL2RA, MAPK12, MAPK9, OAS2, PSMC1, STAT6, TUBB8

Column: JCMM-28-e18084-s006.xlsx-IRF_score-Unnamed_85
Genes (13): CASP3, CCND1, CD55, CLDN17, CXCL5, GATA3, IFNGR2, IL2RB, JUN, MAPK13, OAS3, PSMC4, TUBB2B

Column: JCMM-28-e18084-s006.xlsx-IRF_score-Unnamed_86
Genes (13): CCND3, CD59, CLDN18, CXCL6, CYCS, IL2RG, IL4, IL5, JAK2, MAPK14, PSMC6, RNASEL, TUBB4B

Column: JCMM-28-e18084-s006.xlsx-IRF_score-Unnamed_87
Genes (13): CASP9, CDKN1A, CIITA, CLDN19, CXCL8, HCFC2, IL11RA, IL13, IL18R1, IL4R, LAMP1, MAPK1, PSMC3

Column: JCMM-28-e18084-s006.xlsx-IRF_score-Unnamed_88
Genes (13): CCNA2, CLDN2, CXCL12, GNAI1, HCFC1, HLA-DMA, IL18RAP, ITGB3, LAMP2, MAF, MAPK3, PSMC5, STAT6

Column: JCMM-28-e18084-s006.xlsx-IRF_score-Unnamed_89
Genes (13): CCNA1, CLDN20, GATA3, GNAI3, HLA-DMB, IL20RA, ITGA2B, JAG1, MAPK8, PIKFYVE, POU2F1, PSMD2, VEGFA

Column: JCMM-28-e18084-s006.xlsx-IRF_score-Unnamed_90
Genes (13): CCNE1, CLDN22, FLT1, GNAI2, GP9, HLA-DOA, IL20RB, JAG2, M6PR, MAPK10, POU2F2, PSMD1, RUNX1

Column: JCMM-28-e18084-s006.xlsx-IRF_score-Unnamed_91
Genes (13): ANGPT1, CCNE2, CLDN23, GNAO1, GP1BA, HLA-DOB, IL22RA1, IL27, MAPK9, NOS1, NOTCH1, POU2F3, PSMD3

Column: JCMM-28-e18084-s006.xlsx-IRF_score-Unnamed_92
Genes (13): CDK2, CLDN24, EBI3, GP1BB, HLA-DPA1, IFNAR1, MPO, NOS2, NOTCH2, PIK3CG, PSMD12, TEK, TNFRSF1A

Column: JCMM-28-e18084-s006.xlsx-IRF_score-Unnamed_93
Genes (12): CLDN25, CTSL, GP5, HLA-DPB1, IFNAR2, IFNG, IL27RA, IL6, PIK3R5, PSMD11, RB1, TNFRSF1B

Column: JCMM-28-e18084-s006.xlsx-IRF_score-Unnamed_94
Genes (11): CLDN3, CTSS, E2F1, HLA-DQA1, IFNG, IL12A, ITGA1, LTBR, PIK3R6, PSMD6, SOCS3

Column: JCMM-28-e18084-s006.xlsx-IRF_score-Unnamed_95
Genes (11): CLDN34, E2F2, HLA-DQA2, IFNGR1, IL12B, ITGA2, JAK1, PDPK1, PSMD7, SEC61A1, TNFRSF14

Column: JCMM-28-e18084-s006.xlsx-IRF_score-Unnamed_96
Genes (11): AKT1, CLDN4, E2F3, HLA-DQB1, IFNGR2, IL18, ITGA3, PSMD13, SEC61A2, TNFRSF10A, TYK2

Column: JCMM-28-e18084-s006.xlsx-IRF_score-Unnamed_97
Genes (10): AKT2, ATM, CLDN5, HLA-DRA, IL23A, ITGA4, PSMD4, SEC61B, STAT1, TNFRSF10B

Column: JCMM-28-e18084-s006.xlsx-IRF_score-Unnamed_98
Genes (11): AKT3, ATR, CLDN6, HLA-DRB1, IL1A, ITGA5, PSMD14, SEC61G, STAT2, TBX21, TNFRSF10C

Column: JCMM-28-e18084-s006.xlsx-IRF_score-Unnamed_99
Genes (11): BAD, CHEK1, CLDN7, HLA-DRB3, IL1B, IL2, IRF9, ITGA6, PSMD8, TAP1, TNFRSF10D

Column: JCMM-28-e18084-s006.xlsx-IRF_score-Unnamed_100
Genes (10): ADRM1, CD40LG, CEBPB, CHEK2, CLDN8, CSF1R, HLA-DRB4, IL2RA, TAP2, ZNF583

Column: JCMM-28-e18084-s006.xlsx-IRF_score-Unnamed_101
Genes (9): CALR, CD40, CEBPG, CLDN9, HLA-DRB5, IL2RB, SEM1, TP53, ZNF558

Column: JCMM-28-e18084-s006.xlsx-IRF_score-Unnamed_102
Genes (9): CANX, CTLA4, NLRP3, PIK3R1, PPIF, STAT5A, TAP1, TLR9, ZNF98

Column: JCMM-28-e18084-s006.xlsx-IRF_score-Unnamed_103
Genes (9): CCR5, FCAR, ICAM1, IFNA1, PIK3R2, PYCARD, STAT5B, TAP2, ZNF555

Column: JCMM-28-e18084-s006.xlsx-IRF_score-Unnamed_104
Genes (9): ALOX5, CASP1, FCGR1A, FOXP3, ICAM2, IFNA2, PIK3R3, TAPBP, ZNF569

Column: JCMM-28-e18084-s006.xlsx-IRF_score-Unnamed_105
Genes (9): FCGR2A, ICAM3, IFNA4, IL10, IL18, PDIA3, PIK3CA, RARA, ZNF570

Column: JCMM-28-e18084-s006.xlsx-IRF_score-Unnamed_106
Genes (9): CALR, FCGR2B, ICOS, IFNA5, IL10RA, IL33, PIK3CD, RXRA, ZNF595

Column: JCMM-28-e18084-s006.xlsx-IRF_score-Unnamed_107
Genes (9): FCGR2C, HLA-A, ICOSLG, IFNA6, IL10RB, PIK3CB, PIK3R1, RXRB, ZNF425

Column: JCMM-28-e18084-s006.xlsx-IRF_score-Unnamed_108
Genes (9): AKT1, FCGR3A, HLA-B, IFNA7, IGSF11, PIK3R2, RXRG, TYK2, ZNF746

Column: JCMM-28-e18084-s006.xlsx-IRF_score-Unnamed_109
Genes (8): AKT2, FCGR3B, HLA-C, IFNA8, ITGAL, PIK3R3, STAT3, ZNF782

Column: JCMM-28-e18084-s006.xlsx-IRF_score-Unnamed_110
Genes (8): AKT3, HLA-F, IFNA10, IGH, ITGB2, PIK3CA, TGFB1, ZNF519

Column: JCMM-28-e18084-s006.xlsx-IRF_score-Unnamed_111
Genes (8): C1R, DLG1, HLA-G, IFNA13, NLGN1, PIK3CD, TGFB2, ZNF836

Column: JCMM-28-e18084-s006.xlsx-IRF_score-Unnamed_112
Genes (8): HLA-E, IFNA14, ITGAM, NLGN2, PIK3CB, PTEN, TGFB3, ZNF610

Column: JCMM-28-e18084-s006.xlsx-IRF_score-Unnamed_113
Genes (7): AKT1, B2M, IFNA16, ITGB2, NLGN3, TNF, ZNF320

Column: JCMM-28-e18084-s006.xlsx-IRF_score-Unnamed_114
Genes (7): AKT2, C3, IFNA17, NLGN4X, SNW1, TNFRSF1A, ZNF550

Column: JCMM-28-e18084-s006.xlsx-IRF_score-Unnamed_115
Genes (7): AKT3, COLEC11, IFNA21, MAP3K1, NLGN4Y, SIN3A, ZNF846

Column: JCMM-28-e18084-s006.xlsx-IRF_score-Unnamed_116
Genes (7): CCND3, COLEC12, HDAC1, IFNB1, MAP2K4, NRXN1, ZNF791

Column: JCMM-28-e18084-s006.xlsx-IRF_score-Unnamed_117
Genes (7): CDK4, CLEC4M, HDAC2, MAPK8, MBL2, NRXN2, ZNF564

Column: JCMM-28-e18084-s006.xlsx-IRF_score-Unnamed_118
Genes (7): CD209, CDK6, MAPK10, NCOR2, NRXN3, SFTPA1, ZNF709

Column: JCMM-28-e18084-s006.xlsx-IRF_score-Unnamed_119
Genes (7): ARHGEF12, MAPK9, PDCD1, SAP30, SFTPA2, TNFSF10, ZNF433

Column: JCMM-28-e18084-s006.xlsx-IRF_score-Unnamed_120
Genes (7): JUN, PDCD1LG2, RHOA, SAP30L, SFTPD, TNFRSF10A, ZNF383

Column: JCMM-28-e18084-s006.xlsx-IRF_score-Unnamed_121
Genes (7): CIRSR, ITGAV, LSP1, MMP7, PTPRC, TNFRSF10B, ZNF780B

Column: JCMM-28-e18084-s006.xlsx-IRF_score-Unnamed_122
Genes (7): FASLG, IL1R1, ITGA2, PLK3, PVR, RBPJL, ZNF100

Column: JCMM-28-e18084-s006.xlsx-IRF_score-Unnamed_123
Genes (7): FAS, IL1R2, ITGA5, KSR1, NECTIN3, RBPJ, ZNF540

Column: JCMM-28-e18084-s006.xlsx-IRF_score-Unnamed_124
Genes (7): CD3D, HES1, ITGB1, RAF1, SIGLEC1, TNFRSF1A, ZNF596

Column: JCMM-28-e18084-s006.xlsx-IRF_score-Unnamed_125
Genes (7): CD3E, FCER2, ITGB3, SPN, TGFB1, TRADD, ZNF169

Column: JCMM-28-e18084-s006.xlsx-IRF_score-Unnamed_126
Genes (7): CD3G, FADD, ITGB5, RUNX3, TGFB2, TIGIT, ZNF431

Column: JCMM-28-e18084-s006.xlsx-IRF_score-Unnamed_127
Genes (7): CASP8, MAP3K3, MYC, TGFB3, THBS1, VSIR, ZNF675

Column: JCMM-28-e18084-s006.xlsx-IRF_score-Unnamed_128
Genes (7): BID, CHUK, COMP, CYP27B1, USP7, VTCN1, ZNF627

Column: JCMM-28-e18084-s006.xlsx-IRF_score-Unnamed_129
Genes (6): BAX, IKBKB, MDM2, THBS2, VDR, ZNF584

Column: JCMM-28-e18084-s006.xlsx-IRF_score-Unnamed_130
Genes (6): BAK1, CAMP, IKBKG, THBS3, TP53, ZNF25

Column: JCMM-28-e18084-s006.xlsx-IRF_score-Unnamed_131
Genes (6): C3, CDKN1A, NFKBIA, THBS4, VDAC1, ZFP30

Column: JCMM-28-e18084-s006.xlsx-IRF_score-Unnamed_132
Genes (6): CR1, GADD45A, NFKB1, SLC25A4, TLR2, ZNF510

Column: JCMM-28-e18084-s006.xlsx-IRF_score-Unnamed_133
Genes (6): CR1L, GADD45B, RELA, SLC25A5, TLR6, ZNF620

Column: JCMM-28-e18084-s006.xlsx-IRF_score-Unnamed_134
Genes (6): GADD45G, GPS2, ITGAX, SLC25A6, TLR4, ZNF718

Column: JCMM-28-e18084-s006.xlsx-IRF_score-Unnamed_135
Genes (6): CD14, DDB2, ITGB2, LTBR, SLC25A31, ZNF549

Column: JCMM-28-e18084-s006.xlsx-IRF_score-Unnamed_136
Genes (6): CD40, CYCS, ITGAM, PLA2R1, POLK, ZNF324

Column: JCMM-28-e18084-s006.xlsx-IRF_score-Unnamed_137
Genes (6): APAF1, MRC1, PLA2R1, TNFRSF13C, TRAF5, ZNF473

Column: JCMM-28-e18084-s006.xlsx-IRF_score-Unnamed_138
Genes (6): CASP9, MAP3K14, MRC1, MRC2, PIK3CA, ZNF658

Column: JCMM-28-e18084-s006.xlsx-IRF_score-Unnamed_139
Genes (6): CASP3, CLEC4M, MRC2, PIK3CD, RELB, ZNF337

Column: JCMM-28-e18084-s006.xlsx-IRF_score-Unnamed_140
Genes (6): CD209, CPSF4, NFKB2, PIK3CB, SPHK1, ZNF285

Column: JCMM-28-e18084-s006.xlsx-IRF_score-Unnamed_141
Genes (6): CLEC7A, CPSF4L, PIK3R1, SPHK2, ZFP36, ZNF777

Column: JCMM-28-e18084-s006.xlsx-IRF_score-Unnamed_142
Genes (6): CALML3, IL2RA, MSR1, PABPN1, PIK3R2, ZNF544

Column: JCMM-28-e18084-s006.xlsx-IRF_score-Unnamed_143
Genes (6): CALM2, IL15, MARCO, PABPN1L, PIK3R3, ZNF311

Column: JCMM-28-e18084-s006.xlsx-IRF_score-Unnamed_144
Genes (6): AKT1, BCL2L2-PABPN1, CALM3, IL15RA, OLR1, ZNF547

Column: JCMM-28-e18084-s006.xlsx-IRF_score-Unnamed_145
Genes (6): AKT2, CALM1, IL6, NXF1, SCARB1, ZIK1

Column: JCMM-28-e18084-s006.xlsx-IRF_score-Unnamed_146
Genes (6): AKT3, CALML6, CD36, CSF2, NXF2, ZNF615

Column: JCMM-28-e18084-s006.xlsx-IRF_score-Unnamed_147
Genes (6): CALML5, CYBA, LTA, MAP3K14, NXF2B, ZNF763

Column: JCMM-28-e18084-s006.xlsx-IRF_score-Unnamed_148
Genes (6): BCL2L1, CALML4, CYBB, NXF3, RELB, ZFP82

Column: JCMM-28-e18084-s006.xlsx-IRF_score-Unnamed_149
Genes (6): NFKB2, NXT1, PIK3C3, RAC1, XIAP, ZNF875

Column: JCMM-28-e18084-s006.xlsx-IRF_score-Unnamed_150
Genes (6): NCF1, NXT2, RAB5A, TGFB1, TRADD, ZNF256

Column: JCMM-28-e18084-s006.xlsx-IRF_score-Unnamed_151
Genes (6): HNRNPUL1, NCF2, NFKBIB, RAB5B, TGFB2, ZNF443

Column: JCMM-28-e18084-s006.xlsx-IRF_score-Unnamed_152
Genes (6): NCF4, NFKBIE, RAB5C, RAE1, TGFB3, ZNF267

Column: JCMM-28-e18084-s006.xlsx-IRF_score-Unnamed_153
Genes (5): EEA1, MAP2K4, NUP98, TGFBR1, ZNF211

Column: JCMM-28-e18084-s006.xlsx-IRF_score-Unnamed_154
Genes (5): MAP2K7, RAB7A, RSAD2, TGFBR2, ZNF234

Column: JCMM-28-e18084-s006.xlsx-IRF_score-Unnamed_155
Genes (5): CTSD, FDPS, MAPK8, SMAD2, ZNF273

Column: JCMM-28-e18084-s006.xlsx-IRF_score-Unnamed_156
Genes (5): MAPK10, PRKCA, SMAD3, TCIRG1, ZNF460

Column: JCMM-28-e18084-s006.xlsx-IRF_score-Unnamed_157
Genes (5): ATP6V0A2, MAPK9, RAF1, SMAD4, ZNF268

Column: JCMM-28-e18084-s006.xlsx-IRF_score-Unnamed_158
Genes (5): ADCY1, ATP6V0A4, MAP2K1, TRAF2, ZNF275

Column: JCMM-28-e18084-s006.xlsx-IRF_score-Unnamed_159
Genes (5): ADCY2, ATP6V0A1, MAP2K2, RIPK1, ZNF257

Column: JCMM-28-e18084-s006.xlsx-IRF_score-Unnamed_160
Genes (5): ADCY3, ATP6V0D1, MAP2K3, MAPK1, ZIM3

Column: JCMM-28-e18084-s006.xlsx-IRF_score-Unnamed_161
Genes (5): ADCY4, ATP6V0D2, MAP2K6, MAPK3, ZNF554

Column: JCMM-28-e18084-s006.xlsx-IRF_score-Unnamed_162
Genes (5): ACTG1, ADCY5, ATP6V1H, MAPK11, ZNF689

Column: JCMM-28-e18084-s006.xlsx-IRF_score-Unnamed_163
Genes (5): ACTB, ADCY6, ATP6AP1, MAPK12, ZNF354B

Column: JCMM-28-e18084-s006.xlsx-IRF_score-Unnamed_164
Genes (5): ADCY7, ATP6V0C, MAPK13, RAB11A, ZNF641

Column: JCMM-28-e18084-s006.xlsx-IRF_score-Unnamed_165
Genes (5): ADCY8, ATP6V0B, MAPK14, RAB11B, ZNF816

Column: JCMM-28-e18084-s006.xlsx-IRF_score-Unnamed_166
Genes (5): ADCY9, JUN, LAMP1, XPO1, ZNF543

Column: JCMM-28-e18084-s006.xlsx-IRF_score-Unnamed_167
Genes (5): ENTPD3, KPNA1, LAMP2, PRKACA, ZNF813

Column: JCMM-28-e18084-s006.xlsx-IRF_score-Unnamed_168
Genes (5): ENTPD8, KPNA2, PPP3CA, PRKACB, ZNF12

Column: JCMM-28-e18084-s006.xlsx-IRF_score-Unnamed_169
Genes (5): ENTPD1, KPNA7, PPP3CB, PRKACG, ZNF14

Column: JCMM-28-e18084-s006.xlsx-IRF_score-Unnamed_170
Genes (5): CD40, KPNA6, NFYB, PPP3CC, ZNF708

Column: JCMM-28-e18084-s006.xlsx-IRF_score-Unnamed_171
Genes (5): CD44, HLA-DMA, KPNA5, PPP3R1, ZNF17

Column: JCMM-28-e18084-s005.xlsx-Table_S1-Table_S2_Expression_data_of_22_common_immune_infiltrating_cells
Genes (516): ABCB4, ABCB9, ACAP1, ACHE, ACP5, ADAM28, ADAMDEC1, ADAMTS3, ADGRE1, ADGRE2, ADGRE3, ADGRG3, ADRB2, AIF1, AIM2, ALOX15, ALOX5, AMPD1, ANGPT4, ANKRD55, APOBEC3A, APOBEC3G, APOL3, APOL6, AQP9, ARHGAP22, ARRB1, ASGR1, ASGR2, ATP8B4, AZU1, BACH2, BANK1, BARX2, BCL11B, BCL2A1, BCL7A, BEND5, BFSP1, BHLHE41, BIRC3, BLK, BMP2K, BPI, BRAF, BRSK2, BST1, BTNL8, C1orf54, C3AR1, C5AR1, C5AR2, CA8, CAMP, CASP5, CCDC102B, CCL1, CCL13, CCL14, CCL17, CCL18, CCL19, CCL20, CCL22, CCL23, CCL4, CCL5, CCL7, CCL8, CCND2, CCR10, CCR2, CCR3, CCR5, CCR6, CCR7, CD160, CD180, CD19, CD1A, CD1B, CD1C, CD1D, CD1E, CD2, CD209, CD22, CD244, CD247, CD27, CD28, CD300A, CD33, CD37, CD38, CD3D, CD3E, CD3G, CD4, CD40, CD40LG, CD5, CD6, CD68, CD69, CD7, CD70, CD72, CD79A, CD79B, CD80, CD86, CD8A, CD8B, CD96, CDA, CDC25A, CDH12, CDHR1, CDK6, CEACAM3, CEACAM8, CEMP1, CFP, CHI3L1, CHI3L2, CHST15, CHST7, CLC, CLEC10A, CLEC2D, CLEC4A, CLEC7A, CLIC2, CMA1, CMKLR2, COL8A2, COLQ, CPA3, CR2, CREB5, CRISP3, CRTAM, CRYBB1, CSF1, CSF2, CSF3R, CST7, CTLA4, CTSG, CTSW, CXCL10, CXCL11, CXCL13, CXCL3, CXCL5, CXCL9, CXCR1, CXCR2, CXCR5, CXCR6, CYP27A1, CYP27B1, DACH1, DAPK2, DCSTAMP, DEFA4, DENND5B, DEPDC5, DGKA, DHRS11, DHX58, DPEP2, DPP4, DSC1, DUSP2, EAF2, EBI3, EFNA5, EGR2, ELANE, EPB41, EPHA1, EPN2, ETS1, ETV3, FAM124B, FAM174B, FASLG, FBXL8, FCER1A, FCER2, FCGR2B, FCGR3B, FCMR, FCN1, FCRL2, FES, FFAR2, FLT3LG, FLVCR2, FOSB, FOXP3, FPR1, FPR2, FPR3, FRK, FRMD4A, FRMD8, FZD2, FZD3, GAL3ST4, GALR1, GASK1B, GFI1, GGT5, GIPR, GNG7, GNLY, GPC4, GPR171, GPR18, GPR183, GPR19, GPR25, GPR65, GRAP2, GSTT1, GYPE, GZMA, GZMB, GZMH, GZMK, GZMM, H2AC8, HAL, HCK, HDC, HESX1, HHEX, HIC1, HK3, HLA-DOB, HLA-DQA1, HNMT, HOXA1, HPGDS, HPSE, HRH1, HSPA6, HTR2B, ICA1, ICOS, IDO1, IFI44L, IFNA10, IFNG, IGSF6, IL12B, IL12RB2, IL17A, IL18R1, IL18RAP, IL1A, IL1B, IL21, IL26, IL2RA, IL2RB, IL3, IL33R, IL4, IL4R, IL5, IL5RA, IL7, IL7R, IL9, INKA2, IRAG2, IRF8, ITK, KCNA3, KCNG2, KIR2DL1, KIR2DL4, KIR2DS4, KIR3DL2, KIRREL1, KLRB1, KLRC3, KLRC4, KLRD1, KLRF1, KLRG1, KLRK1, KYNU, LAG3, LAIR2, LAMP3, LAT, LCK, LEF1, LHCGR, LILRA2, LILRA3, LILRA4, LILRB2, LIME1, LST1, LTA, LTB, LTC4S, LY86, LY9, MACF1, MAGEA11, MAK, MAN1A1, MANEA, MAP3K13, MAP4K1, MAP4K2, MAP9, MARCO, MAST1, MBL2, MEFV, MEP1A, MGAM, MICAL3, MMP12, MMP25, MMP9, MNDA, MROH7, MS4A1, MS4A2, MS4A3, MS4A6A, MSC, MXD1, MYB, MZB1, NAALADL1, NCF2, NCOR2, NCR3, NFE2, NIPSNAP3B, NKG7, NLRP3, NMBR, NME8, NOD2, NOX3, NPAS1, NPIPB15, NPL, NR4A3, NTN3, NTRK1, ORC1, OSM, P2RX1, P2RX5, P2RY10, P2RY13, P2RY14, P2RY2, PADI4, PAQR5, PASK, PAX7, PBXIP1, PCDHA5, PDCD1, PDCD1LG2, PDE6C, PDK1, PGGHG, PGLYRP1, PIK3IP1, PKD2L2, PLA1A, PLA2G7, PLCH2, PLEKHF1, PLEKHG3, PMCH, PNOC, PPBP, PPFIBP1, PRF1, PRG2, PRR5L, PSG2, PTGDR, PTGER2, PTGIR, PTPRCAP, PTPRG, PVRIG, QPCT, RAB27B, RADX, RALGPS2, RASA3, RASGRP2, RASGRP3, RASSF4, RCAN3, REN, RENBP, REPS2, RGS1, RGS13, RIPOR2, RNASE2, RNASE6, RPL10L, RRP12, RRP9, RSAD2, RUBCNL, RYR1, S100A12, S1PR5, SAMSN1, SCN9A, SEC31B, SELL, SERGEF, SH2D1A, SIGLEC1, SIK1, SIRPG, SIT1, SKA1, SKAP1, SLAMF1, SLAMF8, SLC12A1, SLC12A8, SLC15A3, SLC2A6, SLC7A10, SLCO5A1, SMPD3, SMPDL3B, SOCS1, SP140, SPAG4, SPIB, SPOCK2, SSX1, ST3GAL6, ST6GALNAC4, ST8SIA1, STAP1, STEAP4, STXBP6, TBX21, TCF7, TCL1A, TEC, TEP1, TGM5, TLR2, TLR7, TLR8, TMEM156, TMEM255A, TNFAIP6, TNFRSF10C, TNFRSF11A, TNFRSF13B, TNFRSF17, TNFRSF4, TNFSF14, TNIP3, TOP6BL, TPSAB1, TRAF4, TRAT1, TREM1, TREM2, TREML2, TRIB2, TRPM4, TRPM6, TSHR, TTC38, TXK, TYR, UBASH3A, UGT1A8, UGT2B17, UPK3A, VILL, VNN1, VNN2, VPREB3, WNT5B, WNT7A, ZAP70, ZBP1, ZBTB10, ZBTB32, ZFP36L2, ZNF135, ZNF165, ZNF222, ZNF286A, ZNF324, ZNF442

Column: JCMM-28-e18084-s007.xlsx-Table_S2-Unnamed_1; JCMM-28-e18084-s003.xlsx-Table_S5-Table_S6_Correlation_between_IRF_family_gene_expression_and_drug_sensitivity_in_the_Cellminer_database
Genes (9): IRF1, IRF2, IRF3, IRF4, IRF5, IRF6, IRF7, IRF8, IRF9

Column: JCMM-28-e18084-s004.xlsx-Table_S4-Table_S5_The_role_of_common_chemokines_in_tumours
Genes (20): CCL2, CCL20, CCL22, CCL28, CCL5, CCR10, CCR2, CCR4, CCR5, CCR6, CXCL10, CXCL11, CXCL12, CXCL5, CXCL8, CXCL9, CXCR1, CXCR2, CXCR3, CXCR4
